Paper: PMC10166855
Gene lists read by software from the paper's tables and supplementary files (Rummagene). Names were converted to human gene symbols, whatever the organism studied; row order is not kept.

Column: 41593_2023_1315_MOESM6_ESM.xlsx-TDI_Tau_vs_DMSO_Tau_DOWN-Table_S4_Differentially_expressed_genes_DEGs_in_TDI-8246_tau_vs_DMSO_tau_treatment_in_iPSC-derived_Microglia
Caption: signaling in response to tau in human microglia, we synthesized a human cGAS inhibitor TDI-82**4**  DEGs in tau-treated versus control/TDI-8246 + tau versus DMSO + tau treatment iPSC-derived microglia. DEGs induced by tau that were reversed by TDI-8246 treatment. FDR-adjusted P values were calculated using MAST (1.18.0)
Genes (653): LAP3, TRIM6, TMEM219, HLA-E, KYNU, APOBEC3G, RGL1, HERC5, JAK2, DIP2B, TMEM63A, DNAJC7, H1-10, SLC22A23, GPR156, PCGF5, SLC1A3, PLTP, DCP1A, TRAFD1, TGIF2, RUMY2, LHFPL2, RAB8A, ETS2, STK17A, ANXA2, NRP2, FOXF1, MARCKS, GBP1, ZNRF2, CTSB, MSR1, NFE2L2, RFX5, CTSS, IL1RN, EBI3, PCK2, MT1X, OAS1, FCAMR, PPA1, TUBB, MASTL, PLAGL1, PLXNA3, UGCG, VIM, DAZL, RBM47, TLNRD1, NECAP2, LILRB3, SLC39A8, COQ10B, PDGFB, ATOSB, ETV3, SIK3, BIRC2, PPP3CC, RPS6KC1, BAZ1A, ZNFX1, IRF2, UNC93B1, TSPAN33, ATOX1, USP18, AFAP1, H1-0, IFI27, BATF2, ULK2, DCTN4, PARP8, RICTOR, CTSZ, RND3, CBR1, HSPB1, HLA-F, HESX1, ARHGAP10, LILRA6, FRMD4A, WARS1, BACH1, SENP1, APOL2, SNX10, LILRB4, ARID4A, AXL, CD274, NID1, ZNF107, ELL2, CSNK1G1, MMP13, CAST, B2M, ADA, TICAM1, MNDA, NCOA7, CLTA, CIITA, SCARB2, LGALS9, GRAMD1A, AURKA, CRISPLD1, CFLAR, CMTR1, N4BP1, SP140, CPEB2, RNF144B, PSMC3, SRGN, ANXA5, LGMN, IFIT2, NINJ1, DDX60L, HDX, HSD11B1, BTN3A2, MAP3K20, KLF9, PFKP, IFIH1, TNFAIP8, FMN1, IFI35, TFEC, AIDA, CALHM6, HUS1, APOL3, GPD2, NECTIN2, BCL2L13, PTPRO, CD47, SPATS2L, SPHK1, RAPGEF2, STAT1, ISG15, KIAA1958, MX2, HLA-A, PDCD1LG2, ERP44, BTN2A1, E2F7, GTF2F1, TMEM106A, STAT2, NPTN, CD70, NBN, SOAT1, IFI16, TBC1D9, SCN1B, ARHGEF10L, POGLUT3, CRY2, CLSPN, NHS, TMSB10, SHFL, GBP4, PLSCR1, PPP1R15A, RNF19B, PHACTR4, TENT2, CDC27, ETV7, TRANK1, RRAS, NR3C1, PSAP, CCNK, TP53BP2, SAMD9L, NFKB1, H2BC21, IL7R, PATL1, HERC6, PARP12, GMPR, TRIM69, TRIM25, MT1M, NTN1, STOM, CCDC9, ARID5B, SRGAP2C, ROBO1, ALAS1, ARRDC3, EIF2AK2, JUNB, AIFM2, TAP1, ACP2, ROR2, TLR7, FZD5, IL10, AMBRA1, SLC38A5, C3orf38, DHX58, EPOP, ESD, CPED1, FANCA, OAS3, TDRD7, ZNF430, FOSL2, STAT5A, CCR5, CHMP5, PSME1, WSB1, FAM20A, FNIP2, IFI6, ITGA5, RHEBL1, TOM1L1, IL12B, ZBTB10, ATF3, SLC7A2, NR4A3, ORC3, MYO1G, TMEM123, RFTN1, STAC3, PIM3, UBE2Z, ANXA4, EPHB2, PKN3, CXCL10, EBF4, IFITM1, SAMD9, NADK, EGR2, HIVEP1, WTAP, PRRG4, GBP2, DESI1, PSME2, GYPC, TUBA1C, NAV1, CFAP161, STAT3, IFIT1, FNDC3B, ZNF687, ZNF254, IRF1, ELOVL7, HUWE1, GPR132, FAM8A1, SLC27A3, OASL, NEURL3, NXT2, STIL, SMARCD1, LSS, TRIM14, NCK1, SCAPER, SCYL2, RDX, TAPBP, CD80, B4GALT1, TIMD4, MX1, ISG20, PTGER4, CNDP2, RSAD2, MYD88, SQOR, NBPF19, ARL8A, NAMPT, GTPBP2, XRN1, RIN2, GBP3, CD44, TMEM44, NAPA, IFITM3, DMD, PSMB9, PARP14, GADD45G, TNK2, HS6ST1, SLC5A3, TRIM22, SDCBP, SGTB, TLK2, EXOSC10, CLIC4, CD163, TUBB6, TBC1D17, HLA-B, TRIM5, UBR4, APOBEC3A, ADAMDEC1, ZNF277, TNFSF10, OSER1, INKA1, CPLANE1, GLRX, TP53INP2, RASGEF1B, IRF7, DTNBP1, FOXN2, CCL20, PARP9, CXCL9, MRPS6, C1QB, APOBEC3C, PLCL2, USP11, PHF11, FCGR3B, RELA, MCOLN2, UGP2, EPSTI1, GSDMD, ARMCX1, MAML2, MGLL, TOR1B, LDLRAD3, PI4K2B, BAZ2A, CD40, DTX3L, TRIP4, CARD16, KCTD9, RHOQ, SLAMF6, PML, S100A11, GLUL, ADTRP, CTTNBP2NL, CCL18, DYNLT1, SLC9A9, UBA7, ARLN, MELK, SERPINH1, BHLHE41, PNPT1, STK3, MYH11, EZH2, ATF5, TUBB4B, DDX60, MVP, RAB3GAP1, GK, H1-2, CASP10, AMPD3, WSB2, BCL10, MITF, HMMR, PTPRU, LDHB, RIPK2, SPINDOC, TRIM38, CGAS, BST2, SRI, SNX7, TRIB1, FBXO6, AKT1S1, IL15RA, MAP3K8, HLA-C, SELL, SP110, PLEKHF2, TYMP, UBC, NWD2, PDGFA, SPINK1, RUFY3, CYSTM1, TIFA, RTP4, CCL5, HELZ2, TLE5, PLIN3, FUT4, DNAJB6, VCAN, TNIK, PDE4B, TNS3, CASP4, FJX1, SPATA13, RRBP1, CTSL, NLRC5, FERMT2, GTPBP1, CYP27B1, CCL19, PLEKHO1, TRIM26, PKD1L1, BLTP3A, RAD9A, PLEKHM3, NMI, CASP7, RIPOR1, SFR1, SINHCAF, A4GALT, KMO, BLVRA, PLEK, MARCO, TNFSF13B, SERPING1, VRK2, CFB, OSBPL1A, SIGLEC1, LAD1, PLK3, ST3GAL1, NR4A2, TMEM263, ARHGEF11, DLD, C2, ACSL1, CASKIN2, PNRC1, HK2, ELMO2, STX17, PTGER2, MED25, KNTC1, NT5C3A, ARID4B, BTG3, BCL2L2, FKBP5, ARID3A, IFIT5, SRGAP2, PLAGL2, DUSP10, ADAR, MCOLN3, APOL1, ZWILCH, BARD1, CYP1B1, CCDC82, GLMP, SNX6, GRB10, TDRKH, PLAA, FMNL2, KLF3, LY6E, CRYBG1, ACOD1, PDGFRL, NOL4L, IGFBP4, BTG1, UBE2L6, SLC39A14, SGMS1, TMCC2, SECTM1, ZCCHC2, PNRC2, PTPN2, SERPINF1, B4GALT5, DPYSL2, PARP10, SSTR2, NFE2L3, MED13, ENPP2, RCAN3, SSB, TRIP10, ZMYM5, BORA, PLD1, OAS2, BMP2K, PPM1K, ATP13A2, CCR1, OAZ2, EPB41L2, PELI1, ITGB8, MMP2, CIMAP1B, DNAJA4, P2RX7, CASP3, SAMTOR, IQGAP2, CD83, RUBCN, MACC1, SMCO4, SYTL4, TENT5A, RNF213, XAF1, ADGRB1, STX11, ANKRD12, CDKN2B, IL2RA, IFI44L, AZI2, HACD4, SCO2, ETS1, SLC35D2, AGTR1, ZSWIM3, ABCC1, ARID5A, IFNGR2, EHD4, HEXIM1, SLC25A28, KLF6, IL36RN, HRH1, SAT1, AKAP7, DCLRE1B, SNX2, LRRCC1, BRCA2, DNAAF1, RHBDF2, PDE4DIP, KLHL28, GTF2B, GPR137B, TRIM47, MYO1E, LGALS3BP, CNP, CMPK2, NUB1, GPNMB, ZBTB2, P2RX4, IFI44, FAM168A, IFIT3, POC1B, APOL6, TCN2, RNF38, TLR1, NR1H3, ABI1, ST3GAL5, PRKD2, TMEM62, RIGI, TRIP6, C1orf21, RTCB, TMEM229B, FAM174B, CAPN1, DRAM1, PTGS2, BLZF1, CELF1, LRCH1, FBXO10, RABGAP1L, CARD6, MOV10, IDO1, DCAF15, ACOT9, SP100, PPP1R18, ZMYND8, AQP9, PSMB8, NCOA4, ZEB2

Column: 41593_2023_1315_MOESM6_ESM.xlsx-Reversed_Genes_TDI-8246-Table_S4_Differentially_expressed_genes_DEGs_induced_by_tau_that_were_reversed_by_TDI-8246_treatment
Genes (525): ZCCHC2, GK, ST3GAL1, NBN, CYP1B1, MARCKS, PPP1R15A, TOR1B, SIGLEC1, LRRCC1, ARID4B, HERC6, MT1M, SPHK1, EPOP, CD83, PRRG4, ZMYND8, FAM20A, OSER1, CCL5, GBP3, DNAJB6, TAPBP, UBA7, CELF1, STX17, GLRX, DNAJA4, RHBDF2, TNIK, SGTB, CCR1, H1-2, TIFA, SLC7A2, GBP4, PSMB9, WTAP, AKT1S1, HS6ST1, DDX60L, RELA, FMN1, PKD1L1, ATOX1, H1-0, EBF4, ADGRB1, STAT1, IRF1, SAMTOR, CCL19, CTSL, IRF7, GTF2B, CD40, IFIT5, CSNK1G1, SP110, SP100, TNK2, ANXA2, PLAA, NCOA4, ANXA5, RUBCN, SLC35D2, HIVEP1, FOXN2, AQP9, NEURL3, NR1H3, CD80, DYNLT1, IL36RN, MED25, ARRDC3, HELZ2, GBP1, CD70, CHMP5, PLEKHM3, TRIP10, C3orf38, XAF1, CASP7, DCP1A, BLZF1, DTX3L, RIN2, PATL1, FJX1, SGMS1, CCDC82, MCOLN2, SLC39A8, FCAMR, IL2RA, PDCD1LG2, ETS2, MED13, MYO1G, RABGAP1L, TMSB10, C1QB, HUWE1, LAD1, SPATA13, DCAF15, IDO1, STAT2, RRAS, BST2, DIP2B, HLA-E, N4BP1, TBC1D9, FAM168A, LY6E, FNDC3B, SCO2, GRAMD1A, PARP10, SLC22A23, H2BC21, UBR4, ALAS1, TP53BP2, HLA-A, ATF3, FCGR3B, SPINK1, OAS2, EIF2AK2, SRGN, APOBEC3G, SFR1, GSDMD, KCTD9, USP18, TRIM26, OAS1, TMEM123, DCLRE1B, EPHB2, ARID5A, AIDA, PIM3, KYNU, P2RX7, RIGI, RDX, FNIP2, CCL18, SCYL2, NFE2L2, DHX58, BCL10, NECTIN2, SCAPER, DDX60, RTCB, NFE2L3, ENPP2, ROBO1, CARD16, APOL3, KLF9, MAP3K8, SRI, CD274, TRIB1, PARP14, RGL1, KIAA1958, PTGER2, TYMP, SPATS2L, LRCH1, BCL2L13, NR3C1, PPM1K, TRIM22, APOBEC3A, STX11, HSD11B1, ADAR, EGR2, PLK3, SRGAP2, CXCL9, IFI44L, CMPK2, UGP2, UGCG, GTPBP2, PHACTR4, MYO1E, WARS1, CTSB, PLEK, DPYSL2, LAP3, PLXNA3, CIITA, NHS, IFI6, PSME2, STAT3, BIRC2, FERMT2, ARHGEF11, PDE4B, DNAAF1, CASP3, LGALS3BP, NAPA, OAS3, ADTRP, ZNF687, BTN2A1, ETV3, ATOSB, CFAP161, DAZL, TMEM62, CD47, RFX5, JUNB, IFI35, PDGFB, TLR1, TRIM47, HESX1, NADK, IFIT1, SLC5A3, H1-10, AGTR1, CDKN2B, ZEB2, NR4A3, MAP3K20, LILRB4, TMEM106A, GPR132, NCK1, IFITM1, TRIM25, ARID5B, GMPR, NXT2, TMEM44, NT5C3A, C1orf21, ZBTB2, EHD4, CGAS, PLAGL2, TNFSF10, SINHCAF, SAT1, PLEKHO1, IFIT2, SIK3, RFTN1, SLC1A3, STK17A, ELOVL7, BATF2, SECTM1, NPTN, SP140, ITGB8, PML, ADAMDEC1, CRYBG1, NINJ1, DNAJC7, TBC1D17, RNF213, ZNFX1, DESI1, HSPB1, A4GALT, RND3, ACOT9, GTF2F1, RHEBL1, PCK2, ARID3A, CASP4, SMCO4, BLVRA, TRIM14, IL12B, HUS1, MMP13, NAMPT, NTN1, NAV1, MITF, ZSWIM3, TLNRD1, S100A11, BACH1, CIMAP1B, MVP, NOL4L, IFI44, CARD6, PARP9, ARL8A, ITGA5, B4GALT5, CNP, PNPT1, GPR137B, PNRC2, IFIH1, CFLAR, TLK2, TFEC, TP53INP2, HERC5, CYP27B1, TRIP4, POC1B, IL10, IL7R, HACD4, IFIT3, XRN1, AMPD3, SQOR, CTSS, KLHL28, B4GALT1, NLRC5, PLAGL1, TRIM69, RNF144B, RAB3GAP1, MYH11, IRF2, FOSL2, RSAD2, ARLN, NFKB1, FUT4, NWD2, ZWILCH, WSB1, SAMD9L, FZD5, ISG20, EBI3, IFNGR2, CPEB2, UBE2Z, RTP4, ZNF430, OAZ2, PSME1, ELMO2, IL1RN, SAMD9, MOV10, CXCL10, TNS3, TRIM5, FBXO10, SDCBP, MASTL, MX1, PLEKHF2, PLSCR1, PRKD2, DUSP10, ABI1, MARCO, OASL, BAZ1A, NUB1, ZNRF2, PARP12, SENP1, SSTR2, BLTP3A, ACOD1, ANKRD12, MACC1, RRBP1, LSS, MAML2, GPD2, BHLHE41, PDGFRL, BAZ2A, ADA, CRY2, CCDC9, MX2, PELI1, ULK2, APOL6, EPSTI1, DCTN4, APOL2, USP11, SLC25A28, GLUL, GADD45G, NR4A2, PDGFA, SNX10, TMEM219, CFB, IFITM3, RCAN3, RICTOR, CALHM6, AZI2, HLA-F, PTGER4, SERPING1, CYSTM1, ATF5, TENT5A, PSMB8, PDE4DIP, TRAFD1, NCOA7, RASGEF1B, FKBP5, COQ10B, ETV7, NMI, MT1X, FBXO6, ACP2, APOL1, UBE2L6, CAST, MYD88, LILRB3, GTPBP1, TNFAIP8, RAPGEF2, BTG1, MRPS6, KLF6, RBM47, SLC9A9, TICAM1, HLA-C, SLC27A3, UBC, SPINDOC, PNRC1, NECAP2, ZBTB10, PLIN3, HK2, BTG3, RAB8A, RIPK2, ERP44, TNFSF13B, CCR5, HLA-B, SHFL, PPP1R18, HEXIM1, STK3, ACSL1, MGLL, ELL2, CCNK, TMCC2, EZH2, ISG15, CTSZ, RNF19B, CD44, GBP2, CTTNBP2NL, PHF11, RNF38, IFI27, IL15RA, CCL20, CMTR1, VCAN, TAP1, TMEM229B, AMBRA1, PTPRU, UNC93B1, HRH1, PCGF5, PTPN2, AIFM2, CLIC4, ZMYM5, DRAM1, VRK2, P2RX4, TRIM6, FAM8A1, NBPF19, ABCC1, CAPN1, LILRA6, TRIM38, RHOQ, ZNF277, KMO, PTGS2, PPP3CC, TRANK1, ARID4A, TDRD7, B2M
